Source: Rummagene, which extracts columns of genes from supplementary tables. Genes are given as human symbols even where the study used another organism, and not in the table's order.

Genes (120): LDHD, ARHGEF16, DNAH17, LTB, PCDHGC3, CARD6, ABCC12, ANKRD36, IQCE, ANKRD9, CHPF, LGALS9B, HTRA2, GP6, ATP5MGL, PCDHGA2, PRAM1, CCDC150, PDE6A, CCDC175, ASPG, SPATA31A6, FAM161B, LRRIQ3, DGCR2, C1QTNF5, HPS6, NKTR, ABCC11, HOXB2, PADI4, MYH6, TLR3, FAM20A, SRMS, SERINC2, AFF3, LRRC34, ZC3H18, PML, MST1, PCDHA12, MTERF4, SPG11, MACF1, EHBP1L1, GIMAP2, CLYBL, STARD9, CA14, SRFBP1, FAM184B, AQR, CCDC87, APBA1, CRYBG2, PRAMEF2, FAN1, HMGXB4, CLEC4F, ZFPM1, RIC1, MAP10, PDZRN4, GBX2, HOXA11, ARHGEF37, DNMBP, PGK2, COL11A2, ZSWIM6, VWCE, WNK2, KDSR, ZNF429, ZNF696, KCNJ9, TRAPPC12, ZNF551, STT3B, AZI2, ALG9, DAOA, OR13A1, NBPF1, FAABTP, HEYL, TCP11L2, ZAN, MLLT1, OCSTAMP, HOMEZ, NLRP2, MGAT4B, TNFSF9, SPZ1, OR5M10, CRYGN, ADPRS, EGLN1, CAPN9, ANKRD65, KDM6B, ZNF776, EPSTI1, TPD52L3, FUT7, CFHR4, SLX4, GCGR, EFNB3, VPS37B, ACOT8, MAGEF1, ZNF732, ADGRB1, DMRTA1, ERICH4, CDC20B, CLUH
Column: supp_ddw055_ddw055supp_table3.xlsx-WHR-GENE
Caption: Supplementary Data

Genes (164): PIK3R6, NLRC3, IFIH1, SIX1, ABHD16B, ZNF836, C1orf56, PWP1, MMP11, RNF31, CRK, AXIN2, HSF4, SYTL2, ZNF585B, EMILIN1, ATG9B, EPN3, FAM161B, IFI35, ZNF296, PKHD1L1, OAZ3, ASIC4, ANTXR1, FUT6, GBX2, SANBR, GOLGA6C, PLIN4, WDR17, AZU1, POLR1G, SMN1, KRTAP17-1, H2AX, TAS2R13, GLIPR1L1, ZNF875, COL4A3, FRAT2, MACF1, SMOX, ZNF433, ZCCHC4, OR2T27, ASB2, TRAPPC12, ZBTB6, ZNF880, HTR3A, ZNF506, ZNF551, FDXR, NLRP2, POLD3, LAMB4, CBX8, DRC3, GOLGA6L1, ACOT1, MTERF2, ARL14, SH2D3C, PRB2, CIMIP2B, IKZF4, PCDHB15, EXD1, BICDL2, IHO1, TMED1, FAM53B, TNFRSF6B, HYKK, NBEAL2, LRMDA, ATP5MGL, ASNSD1, MIF4GD, HTR3C, ZFAND4, CARD6, PIF1, ARHGAP44, NLRP12, FGFR3, MST1R, PCDHAC1, FCRL6, C7orf57, NAGLU, MGAM, OPRPN, POLM, FUT2, CD33, ZNF23, FAM169A, YEATS2, COQ2, TGM2, SLC10A1, CCDC39, ITPRID1, UNC13D, PGK2, KRT6A, PCDHB11, AKR7A3, IZUMO2, LRRD1, FCN3, ZNF239, OR4E2, FANCL, SCCPDH, KCNJ14, ARHGAP45, ZAN, NKAPL, ZNF736, ZNF486, LCLAT1, PEX1, PALB2, SULT1C3, ZFR2, PANK2, SPATC1L, KIAA0586, HTRA2, MYOM3, TMEM177, TLE4, OR2H2, LMTK3, UBQLNL, CSH1, ARID3C, PSG1, GGPS1, ABCC5, IQSEC3, SPATS2L, BUB1, ADD3, MMP10, MEF2A, DPP4, SRRM3, TFAP2C, CASKIN2, CFAP210, ADAM30, NOTCH1, PRR22, OR2AK2, TMEM242, ISYNA1, OR10Z1, TBCCD1, EDEM3, SLC17A9
Column: supp_ddw055_ddw055supp_table3.xlsx-BMI-GENE
Caption: Supplementary Data

Genes (98): ZDHHC8, GML, FCRL6, DSCAML1, CEP290, ADORA2B, PITHD1, TMC6, SACK1C, LY9, VGF, BRPF1, SCARF1, OPRM1, PEX11G, KTI12, MLXIPL, POTEF, OPLAH, TUBB2B, NRTN, ABO, PCDHGB1, GHRL, ZNF595, CHLSN, EDEM3, FMO3, HAS1, SLC35G3, C11orf21, DOK3, CEP131, EML1, CEL, ADGRL4, TVP23C, KRTAP4-12, LRRIQ3, ARID1B, OR8J1, FAABTP, OR6A2, NUDT13, ZNF785, DFFB, TNFRSF6B, PHF21B, ZNF226, MEGF6, CFHR3, NEU4, MYH15, GSDMB, ZNF681, MAMDC4, ENDOV, ZNF709, CFAP276, HDGFL3, CCDC73, ASIC4, CDK11A, PCDH17, ERVFRD-1, THAP12, HLX, LRP3, ZNF880, DEFB119, FRMPD1, RMDN2, TTLL4, MAP9, KBTBD13, IL17RD, MICB, HP, NSMCE3, TAC4, DNAJB7, UMODL1, SIRPB2, PLXNB1, GPR84, ZNF665, NBPF1, SCN2A, OR2D2, LAMB4, SRRM5, PRRC2B, LAMA4, LVRN, GOLGA6L1, AP4M1, CEP162, PAMR1
Column: supp_ddw055_ddw055supp_table3.xlsx-Height-GENE
Caption: Supplementary Data

Genes (2158): KATNIP, SNX27, SACK1H, NPHP1, SMAD3, NXT2, ATP8A2, COL1A1, PAXX, EPX, NEBL, CDC23, ATP5PF, SERPINB10, CPLANE1, YWHAB, CHCHD4, FOCAD, MMP3, NLRP13, WDR46, SLC43A1, COL4A5, GDPD4, SLC22A11, H1-6, ZSCAN9, PHKA1, DCDC1, LRRIQ3, MYH8, BPIFB6, L3MBTL2, CDK12, PARP3, OVCH2, LRRK2, MYL2, RPS6KA6, ADH1A, KANK1, TRIM55, RABEP1, TEKT2, UNC45B, MBTPS1, KDM5B, HDAC10, WDFY2, ATP2C2, ATP2B4, HSPBP1, MYBBP1A, FMO2, FAM194C, ALAS2, VAC14, PKHD1L1, PC, RAD52, ADAM2, MICALL2, DNAAF1, NSG1, ALCAM, MRPL57, MUC17, SLC25A25, C17orf58, PLXDC1, PRKCSH, ZFP91, ZBTB8A, GJA10, C9, CENPE, HECW2, SH3PXD2A, WFDC1, SEMA6B, PRMT7, GRIA2, PYHIN1, RNF185, CRTAC1, NCAPD2, ZNF80, TPCN2, FASTKD1, MCF2L2, SCD5, CNTNAP1, DMBT1, COL22A1, SHROOM2, PCSK5, LTF, ZC3H8, CFAP95, TTC38, PRODH, ADAMTS4, ATP6V0A1, ADCY1, CCDC154, LILRB4, LMAN1, FOXJ2, KIAA1210, ZNF549, SHROOM4, SENP3, ZBTB49, BPIFA1, CLCN4, TMF1, PLXNA3, OR5M3, COL4A2, PIGT, IL3RA, TUBGCP3, MCM2, WIPF3, SMOC1, PIEZO1, FMR1, IL31RA, UCP3, CNTN5, BCO1, GFI1B, H2BC11, TRIM10, CADM2, MYO3A, SYVN1, MASP2, DCLK2, DDX43, TRIM42, LEF1, PSMA3, ALDH1B1, RORC, ABCA10, UNC93A, FAAH2, ZNF713, LCNL1, TNFSF11, EDARADD, SETX, PLAT, RYR3, BPIFA2, PCK2, GEMIN5, FAM3B, SAMD13, GPNMB, GLRB, SYCP2L, CDK20, CD109, METAP1D, ARHGDIA, SSRP1, AP1S2, KIAA0232, ADSS1, SIK3, IL34, CCT6B, RPL10A, HRG, FAM135B, UBR1, MSH4, ARHGEF38, CHRNG, LRRC69, LTK, DYNLT1, SLC17A1, VIT, RRP9, GUCY2F, SSH1, ACSM4, PHKG2, PAQR6, LMO7, GLDC, OCIAD2, DPP4, JMJD7, GRAMD1A, WDR27, SLC22A25, SPARC, WDR1, SFMBT2, ANGPTL6, STRADB, PPP4R4, EGF, ZKSCAN5, MMGT1, PIK3R2, UMODL1, PAQR8, EBLN2, ACSBG2, POM121L12, CMC4, TEP1, ZCCHC4, KIF24, GNL2, MUTYH, ATRIP, C6orf52, MMP27, ROBO1, CLHC1, SDK2, ZNF883, RCL1, MFRP, PRPF18, LILRA2, TPH2, MED15, IDS, ASB6, MPDZ, LOXHD1, PRKDC, CD163L1, DLEC1, HEATR4, SH3BP2, FBXO8, PLXNA4, EIF4E1B, NEURL4, SLC2A8, SPDL1, LAX1, COL2A1, FAM47E, CDHR4, GSTZ1, OGG1, SAMD8, PTPRH, TMEM134, HLA-DPA1, CPSF1, SLC6A19, MELK, ZACN, HACD4, IQCN, TMEM209, FLT3LG, PDE1B, AKR1D1, PPEF2, SNUPN, CCDC86, OR10V1, CASP4, EXOC3L1, PSTPIP1, SLC17A4, SLC12A3, CLEC9A, HK3, TAAR2, DNAH17, ITSN2, CFAP47, APEX2, BCO2, RNF41, PKD1L1, EMILIN2, RETSAT, HSPA12B, PLA2G7, PMEL, USP9X, TOR1AIP1, TRIM15, TRIM17, TRPM4, CYP3A4, CDH4, NOSTRIN, PDE11A, EIF4A3, AGRN, GP2, SPIRE2, LRRIQ1, SCAF8, NAT1, OSMR, GALNT5, NUP62CL, P2RX6, KIF15, KLK1, CNTNAP5, DEUP1, BST1, IGFL2, PADI1, SCARB1, CHRNE, CLYBL, PLPP3, ELMO3, SMUG1, TRIM58, SHOC1, ZNF534, TEX13B, VPS53, UNC13A, ATP10B, CCDC15, ARHGEF7, ALDH3B2, DHX9, CALML4, MYO6, ADGRB1, ANKK1, PTCHD3, ARAF, DNASE1L1, MYO10, HMCN1, ABCB7, ARHGEF4, HDHD5, SERGEF, MAN2A2, SUGCT, NIBAN3, QRICH2, SFSWAP, COL27A1, RIOK3, POLD1, F12, YPEL2, FBXO22, ARPC5L, PIR, NAT10, BCAR1, FOLR3, SPIRE1, DHRS2, MAP10, NAALADL1, R3HDM4, CXCR3, C6orf118, PMFBP1, ZNF528, CEP63, MYOM2, SNRNP200, GARIN4, FCRL3, LDLR, CC2D1B, IMPDH1, CD96, RAD23A, NOC4L, HABP2, SULT1C3, GTF2E2, GRIP2, TMEM273, STXBP4, ANO7, PON3, SLC44A4, FBP2, ATP6V1G3, RAD50, PPP1R35, PFKFB1, OTOP3, ADAMTS14, PHF19, USP6, PAX4, TPM1, DYM, FABP4, DHRS7C, MUC16, MUC13, ZNF211, PEAK1, ZNF557, CLPTM1L, METTL24, IL33, MKI67, FANCA, APC, PECR, OR2T8, SHISA5, AP5Z1, PEX1, MOCS1, TJP2, TBX4, SMS, MLLT10, GPATCH3, DUSP12, UQCC6, MMP21, SPRING1, DAPL1, SLC5A9, AKNA, LY96, NIPSNAP3A, WNT10A, PABIR2, TTLL10, ASB11, ARHGAP4, RPH3AL, HERC2, PASK, GAD2, OCRL, SGTA, PDE5A, TMEM184B, ASIC5, PRDM10, PCM1, SLCO1B1, ZNF655, MBOAT4, KCNK6, SLC38A9, FER, YIPF1, DCHS1, NDRG4, UBQLNL, ZNF778, GUCA1C, TMC3, CAPN7, MTCH1, CFAP100, CCHCR1, RFX8, GSG1, LTBP4, DPRX, CAST, NSUN4, CACNA2D4, PEX6, DNAJB7, LTBP3, CABCOCO1, SLC11A2, ALDH3A1, GANC, ASPDH, PRKD2, ARMH3, UPK3A, CTSF, MPZL3, UGT2B10, HBS1L, EPPK1, ZNF44, MMP8, FAM187B, KIF25, MYO5A, POP4, MYH1, COX7A2, TBC1D23, ALOX15B, RND1, COA6, AMACR, IQGAP1, GCNT3, ABCC12, USH1C, ARID3C, IL24, PVRIG, NPFFR1, TNRC6B, CNTNAP4, CENPQ, REXO4, IFT74, SLC35B3, PTPMT1, SLC30A5, SHPK, CFAP276, DNASE1L2, SERPINA9, IRF8, FOXP3, CFHR2, SLAMF6, CPNE3, ZSWIM1, PTGDR, FAM234B, MRC2, DGAT2L6, OLFML2B, IL32, MSH3, SLC37A4, CCL26, SLC6A18, VPS13C, COL6A6, RTL3, CATSPERG, ZNF860, MYBPC3, BRCA2, UHRF1, RARRES2, CDHR5, HNRNPU, LAMA4, DCST2, ACTN3, FLACC1, GALNT16, CFAP157, FAAP24, PARVG, KCNH7, MKLN1, IL12RB2, DEPDC5, LMNA, CCDC7, MECR, NDUFV3, BTNL9, CLEC4M, RAB11FIP4, TTLL4, LCE4A, SLC26A8, TLE4, P2RX7, LIPT1, ATXN3L, CHIA, ZNF114, DYNC2LI1, UAP1, GFRA1, MMP1, COL19A1, CABP5, PROM1, ANKRD30A, CYP2C19, ERBB4, YIF1A, OLFML2A, GZMM, ZP1, SPNS3, CCDC175, ADAM15, SP110, ZNF236, SLC17A2, ZIM3, DCBLD2, CXCL8, DMGDH, ACOT11, NUP98, FANCM, ADAM28, ASPSCR1, PTDSS1, NREP, CFAP107, OR6V1, PIK3R4, ERAP2, MRI1, FAM151A, FSCN1, FRYL, MS4A2, FAP, SYNE1, TBC1D9B, SRPK3, MET, COL6A1, CHP2, KRT76, MYO1A, DOCK1, DXO, IL17RB, SLC39A8, GYG2, SERPINE2, ZSWIM8, CDH17, COL5A2, INTS1, OIT3, RNF123, NAA50, ZNF335, SAMD4A, VSTM1, LIPK, CCDC146, CALHM6, CCDC22, CUBN, NAV2, RFX6, ATP13A3, SFI1, CFHR5, CCDC9, DENND1B, POFUT2, LILRA4, MDH2, ALDH1L1, GPR150, ACOT9, TEX55, TNFRSF10A, MEGF6, TMEM252, COL4A6, A4GNT, URB1, STAP2, ADAM23, DGKK, AARS2, C10orf53, SLITRK2, CCDC68, C3orf52, IGSF10, C1orf185, MKS1, PKD2L1, CTBS, DGKG, COL6A5, TARBP1, THADA, SPINK8, DCHS2, OXR1, ABCA9, RRM2, SAXO4, KLHL34, ZNF544, ZNF442, IFT80, NELFCD, SRGAP2, RGS9, ITFG1, PRLR, LAMB4, PARM1, YBX3, DNHD1, SLC25A43, SLC9C2, CELSR1, CDC5L, CT45A5, BLNK, DRP2, MYOM3, MACROH2A2, RHCG, ZYX, SHANK2, ZBP1, CCDC28B, NRN1L, STX3, PXMP2, SP140, TEX15, CEP164, CIDEB, MRO, SPTA1, WFDC5, ECT2L, MUC2, SIRT5, SPAG1, MADCAM1, NUBP1, MCF2, SCNN1B, SDHAF4, TEX13A, PCK1, MYT1, RAB3GAP1, INTS8, C1orf87, SLC10A1, FNDC1, OVOL1, TBC1D32, PAPSS2, CXCL11, LLGL1, ZNF747, ZCWPW2, COL13A1, CYP2C8, RWDD2B, SGSM2, VCAN, CCNB2, ELF3, MRPL58, SPPL3, MYH3, PRAG1, ATP7A, SEMA5A, FER1L6, EGFL8, COL5A1, FAM167A, CCDC102B, BRME1, NPC2, TECRL, CDHR1, FRAS1, ABCC3, ME1, OR6C6, GPR179, ZNF233, IER3, HAL, NID1, SLC26A5, IFI27L1, ZNF546, H2AZ1, ROBO3, TEX2, MYH15, CHDH, CAMSAP1, SAMD3, THUMPD3, CNNM4, RAP1GDS1, PCDH15, TMED3, TMPRSS7, MRPL9, ME2, DNAJC21, NOX5, ZSCAN4, KCNT1, RBM5, ECSIT, POLR1A, ZRANB3, ZNF777, FBLN2, AFMID, DRICH1, CDH6, KLK14, MORN3, GALNT9, TBC1D8, PYGM, DNAAF8, GBGT1, STEAP4, PRR30, EPHA7, CIMAP2, DNAH1, TAS1R1, SCYL3, PTPN22, ITGB6, VTI1A, SUOX, PPP6R1, RSPH1, PPDPFL, TMEM131L, OTOF, SMG1, XPNPEP2, TNS1, GIGYF1, NUP133, MSMP, ENDOU, FBXO15, COL9A3, PRRG2, MIEF2, HMMR, PPWD1, FSTL1, OR51B4, SLC6A5, CDH12, CDK10, DDI2, ZNF185, MAP3K15, PLCD4, GRHPR, IL13RA1, HYAL4, PSRC1, SYT12, ZNF599, FNIP2, ALS2CL, LHX1, USP45, TPPP2, CLEC4A, MGST3, CTNNA3, GBP4, EFCAB13, OR1A2, CHD4, ADGRF3, ZNF543, COX6B2, ESPL1, MACC1, C8G, CFAP299, ANLN, VWDE, PPAN, DST, AKR1C4, KIRREL3, GLI4, THOC1, SIGLEC1, CCDC61, PIN1, FGL1, CSE1L, MRPL21, IFIT1, CD46, CCDC169, RALGAPA1, MPP7, ZNF215, INPP4B, SERHL2, CDC34, ANGPT2, HEATR5A, MLIP, HYDIN, CXorf58, ROPN1L, RBKS, WDR75, PLA2G4D, CLDND2, CLDN20, ADGRD2, MAP4K4, CILP, C20orf202, CDAN1, CGN, ZP4, PIK3R6, CFAP410, ITIH2, SLC43A3, GLMN, MYH7B, PGM1, SPTBN5, CPA1, ARHGAP6, TMEM14B, PDE1C, SLCO5A1, CRYBB3, UIMC1, HR, PRRX1, SLC9A6, MRPS6, SERPINA12, NPNT, MYL5, BGLAP, NEK11, CFTR, ALKBH8, CARD9, CR2, NOC3L, CFAP96, SLC26A4, VPS16, MTUS1, CYP4F12, TMC7, HHLA1, ANKRD26, HID1, CES5A, ZNF780B, ASPM, B3GLCT, ANTXR2, C11orf71, ABCA4, RNF135, CFAP65, CALCOCO2, SMARCAL1, IQCF3, PTX3, CAPN12, SPHK2, C10orf90, SELP, PNPLA1, SLC15A1, TEX29, BPIFB4, POLQ, MED17, GNL3L, TSGA10IP, MSN, SSX5, PI4K2A, TAS2R8, SLC38A8, ABCA8, C8A, HSD17B13, HIPK3, RPS27, LRRC49, DLL4, CCDC158, TIGD4, ZNF512B, AP2A1, ALG13, ZDHHC6, AKNAD1, PTN, NEB, DPP3, CYP3A43, EEF2K, PLSCR2, CYYR1, RAD9B, ZNF556, NGDN, CRISP2, RFLNB, ERMARD, PCSK9, CECR2, CSTF1, ERI2, MTRES1, ASCC1, NUBP2, MAGEC3, COL24A1, EXD3, P2RX5, ZDHHC14, ST7L, LAMA1, STOX2, NLRP9, SYT5, CCDC125, GRHL3, RPL11, CIROZ, SOHLH1, KIRREL1, ACSM1, CDKL2, IPO7, IFNE, DUSP21, C11orf16, LRRFIP2, DRAXIN, CIMIP1, DLG1, EFCAB12, ANXA7, DCLRE1A, TYRP1, BRPF3, TULP3, ADGRF5, PEAR1, TEAD4, PHYHIPL, TP53TG5, VGLL1, SLFN13, MMP15, TMPRSS6, MYLK, KHNYN, SHBG, SEC31B, CYP2D6, ULK1, CMTM1, MMP28, AKAP13, NCOA1, SPATS1, PLA2G3, CCDC78, PLAC8, ITGA9, LRRK1, CYP4Z1, VCL, ERCC1, ANKRD35, PRDM2, TAF7L, AKAP9, SUPT3H, ABCC9, CCDC28A, GLB1L3, NQO2, FGGY, SYT3, ARAP1, GJB4, MELTF, IDI2, LMOD3, PLEKHH1, SPSB2, BTN1A1, AMOTL2, CNTROB, NUP88, ZSWIM2, LRP10, SI, LRRCC1, IL1RAP, L3MBTL4, MYBPC2, HDAC4, LAIR2, BAZ1A, PTCHD4, ENTPD2, SEL1L3, PRKCI, LDLRAD1, CAPN10, SDCBP2, HELLS, KSR2, MAP2K5, PADI6, LTC4S, PAFAH2, CC2D2A, LRRFIP1, ZNF124, OPRPN, ABCC6, CNTN2, REG3G, CCDC198, LTB, UPK1B, CDC16, C2orf76, NMNAT2, SYT8, LARGE2, CAPS2, CCDC178, LGR5, AIFM2, PSME4, ZBBX, TNC, ADGRE1, RAD54L, CAPN9, VPS13B, AIM2, ABHD12B, MYL1, DDX60L, KALRN, GAL3ST2, PDE9A, AMPD1, IGDCC3, IQUB, ALDH3B1, SLC27A4, ARHGEF39, AKAP14, OR52M1, GTF2F1, CTTNBP2, PRAM1, AHCTF1, KBTBD12, PRRC1, SPINK1, UBXN11, C11orf65, CNTLN, SYTL4, SPAG8, ODAD3, BPIFB3, MYOF, ADTRP, SLC22A24, KCNK10, LY75, DNAJA3, LRP5, AXDND1, CRYZ, ERV3-1, H4C13, PALLD, SH3GLB2, PDLIM2, WRN, EXO1, GALC, AIF1L, CRTAM, IDUA, RBPJL, RLN3, MYSM1, LPA, KIAA0753, RGSL1, FLNC, HRCT1, LGALS9, CATSPER4, ADAM17, ZNF862, ATXN2, TMEM139, CD22, PWWP2B, MEP1B, ANKS1A, ARHGEF10, OSCP1, RICTOR, PREX1, TMPRSS2, PHYHD1, CYB561D2, TRPA1, WDR62, ARL5B, C1QTNF12, ASAH2, SARM1, GPR151, CATSPER3, PADI3, ENTPD1, TIE1, LHX4, MAPK15, IRAK3, ITGBL1, CIMIP2A, ST3GAL4, MMP10, ABCA7, FBXW8, ZNF654, ANXA6, ENDOV, CRISPLD2, ADAMTSL1, ADAM22, TRIM61, WDR87, THBS1, FLT1, NIN, OXGR1, TFR2, ZNF30, MMAB, RELN, PHF3, ZNF77, SRRT, CHD6, TRIM38, ARHGEF25, THUMPD2, PKM, CBY2, STYX, ERCC6, GALNTL5, SLC2A14, PXDNL, TMEM67, C1R, FBN3, LRTOMT, GNAI2, IGSF5, ITIH6, GABRR3, STKLD1, SREBF2, ULK4, MLEC, CDC45, RPS6KB2, BOK, FKTN, MIB2, CDH26, SPPL2B, EEF1AKMT3, NINL, ASCC3, TGFBR3, KDELR3, NECTIN2, DNAH2, NXF3, NCAM1, CREBRF, TMEM74B, NBEAL1, DNAH3, NOX1, TMPRSS4, PER3, MALT1, NISCH, TRIM31, CIMIP4, TMPRSS11F, ZAN, KIAA1755, CD1B, MTBP, KIT, TCEAL4, TRIOBP, FCSK, S100G, DNAJB8, IKBKE, TCHHL1, SOS2, ADAT1, TIMM10B, FAM81B, ZNF200, VPS9D1, SIDT2, PCDHGA10, NPEPL1, PNLIPRP2, FRMPD2, DDX55, KRT83, PTH2R, FHAD1, ABCB6, GDPD2, GBE1, FGF6, RHBDD3, OSBPL1A, OR10Z1, C1orf105, COL5A3, CIMAP1C, TTN, MPL, ZNF154, GBA3, ZC3H11A, SLAIN1, PSG9, NEU3, SDSL, CCKAR, PKD1, MOGAT2, GOLM1, TAS2R14, UBR3, PRSS48, SYCE1, SRPX, TBC1D4, DMD, WDR24, OLAH, KRT75, BAMBI, S100A5, MYCT1, BCAR3, SLC18A1, GTPBP4, SCNN1D, ASGR2, EPS8, TMEM232, IGF2R, TEX14, UGT2A1, GPR108, SLFNL1, SLC30A8, STAT4, TBC1D5, APOBEC1, KIF5C, MYZAP, ARHGEF37, CNBD2, CDHR3, SLC7A7, CCDC174, FYB2, DYNLT3, GSE1, MIER3, ZNF577, HLCS, ASB7, RGS8, CIRBP, TRMT2B, POTEA, SLC39A5, MCEMP1, DCST1, NUDT1, PRB4, GZMK, SLC25A45, TCP11L2, SYTL5, TPR, DOCK6, GNRH1, DTNB, CWC25, ARFGEF3, LRR1, SLC36A1, ZNF385A, CFAP69, C9orf153, COL11A2, BGN, CROCC, SH3D19, RNPEP, SEMA3B, CYTL1, TNK1, TIPE3, KANK3, JAKMIP3, FANK1, HARS1, TRIM45, LRIG1, SHPRH, TTC21A, PNKP, CCDC138, FCRL4, MAMDC4, KIRREL2, BTN3A3, TTLL3, COL17A1, SYNM, PLA2G4C, HHATL, OR4F15, LGALS8, ZNF510, CLCNKB, CD3E, OR6P1, KIR2DL4, MPO, TLR5, ABCA5, UTS2B, MTTP, RAP1GAP, RFC2, GBP7, OR2M3, SYCP2, HHLA2, DLGAP1, GRID2IP, USP36, MINAR1, COL7A1, BDH1, XRCC1, TGM4, ADGRE2, ADAM7, SCGN, FIRRM, RRP36, COL23A1, RAB11FIP2, CEP89, RRBP1, IFI44L, CCNH, ATF7IP2, VWA3B, TMC2, LCTL, TRIP11, RENBP, TNIP1, SLA, CNTNAP2, ECRG4, ENPP7, TEX11, CHRND, STXBP1, NOTCH4, PIK3C2G, LAMA2, KCP, OR11H4, CRNKL1, AGBL1, DRC8, PLTP, STARD3, MYO15A, CD8A, EEF1A2, ESYT3, MMP24, DYNC2I1, NIPAL3, CD5L, MAML1, CNOT3, BTNL2, NAV1, BPHL, UHMK1, SFTPD, MAPK7, ALPK1, DPYSL2, FUT2, DNAH11, HYAL3, RNF128, PLA2G4B, IKZF4, CNST, MRNIP, DROSHA, MAPKBP1, DNAH10, ANKRD6, OR51I1, DOCK4, CBFA2T2, ALDH1L2, CDK3, ANKRD24, BRWD3, SH3BGRL, CLEC7A, MICA, TMTC1, LYSMD4, DDX59, VPS33B, LBP, EFS, APH1A, OCEL1, NUP58, SSC5D, MGAT4B, BMAL2, SP1, STAB1, SNX1, GPM6B, MACF1, NXF1, FTHL17, MS4A5, RNF213, LRRC39, ZMYM5, RHAG, SPICE1, IFT52, CCDC89, ECPAS, KCNU1, SIDT1, CDC42BPA, ZFPM1, IFIH1, RP1L1, RESP18, SACK1A, CD36, CDCA8, PZP, MOK, PVALB, ZNF662, VSIG4, TFPT, DNAH9, MYO5C, CPS1, NAXD, ATP8B3, ARL13A, PARP4, TOGARAM2, RTL4, CFAP46, TRO, ALPI, TEKT3, SLC15A5, CUX1, HDGFL2, SERPINA10, NADK, SIM2, PIWIL3, PLCL2, PTPN1, POMC, RUBCN, HERC6, OPRM1, PDGFRL, SPATA21, NUDT13, PTPRB, GMNN, ASCL3, C6, GAB4, BCL7A, RNF121, DACH1, EME2, RPGR, ACBD5, CCDC66, RGS11, DDX27, CABYR, MS4A12, AARSD1, OR2D2, TDRD7, PTK2B, CD52, HECW1, C11orf21, KIF12, KIAA0930, ZFAND4, CCDC54, AGXT2, MYH6, CFAP74, MTRR, OR52B2, CEP104, ESM1, KDM4C, PLCG2, EFCAB3, ARID4A, RAPH1, PAK1, P3H3, DLGAP4, SYNE2, ESAM, PAK1IP1, PRAMEF2, NCKAP1L, KNG1, TGM7, KBTBD3, JMJD8, EFCAB5, SERTM1, AASDH, MSR1, SMTNL1, DLG5, TSLIG3C, RDH13, BCL2L12, ANKDD1A, TMC5, TSPAN7, STK10, CYP20A1, HSPG2, TAPBPL, TSPAN11, BPIFB1, EDC3, EPHA3, VCF2, OR10AD1, PSG5, OR56A5, AFP, ABCA2, TSBP1, WDR31, NRG3, MEAK7, SLC36A4, SCAF11, RCBTB1, USHBP1, BCLAF1, KIF4A, LILRB2, MROH2B, SRP54, STBD1, CCDC60, ICA1L, LTBP1, NSMF, FTSJ1, ENPP3, TAC4, VPS35L, UTP20, RIMBP2, C14orf180, OR51G1, MYO5B, KATNB1, ATP13A5, VPS13A, CEP72, CSMD3, ZNF157, KRT82, ENPEP, ZCCHC9, MCF2L, URGCP, ITGAX, RALYL, OBSL1, ABL1, TNFAIP6, ADAM33, HOATZ, NRCAM, GLP2R, DARS2, PCNX2, CLCN7, CYP3A5, CNKSR1, APOC3, MRPL55, ULK3, HNF4A, SLC9A8, TRIML2, SHKBP1, FAN1, POP1, CHPF2, KRIT1, SENP2, PITRM1, SUGP1, DEFA4, SCFD2, IWS1, DHX32, TMEM11, ABCA1, TPSD1, TGM5, SPATA4, OGT, KIAA1671, SPMIP7, LMAN1L, GLT8D1, XRN2, FCRL6, ELN, MUC6, LRRC42, SLC66A2, SPC24, GCSAML, WDR36, DRC1, GAPDHS, RPL3L, EGFL6, OGFOD3, ZNF530, SLC47A2, LGALS14, CPA4, DNAJC13, ACSM3, MYBPHL, CD244, ASMT, KIF20B, STRAP, ACAD11, DNAI1, LMNTD1, SPEF2, CACNA1A, GZMH, TRPM2, VWF, GNAS, TMEM175, ENTREP2, EPHB6, MAN2C1, EIF4ENIF1, GRHL1, TAS2R20, MYO9B, CDH15, DYTN, CEP290, NID2, PRMT2, PRORP, ZNF846, DPCD, DIAPH2, ESD, CD38, TAAR8, PXDN, F2, ACYP2, CTSE, C5, SP100, GREB1, FAM186A, CSTPP1, CYTH1, AFAP1L1, TSPAN6, NSMCE4A, COL21A1, DYNC2H1, ANKRD7, MST1R, CA5B, SCN10A, PKD1L2, RNF212, COPS6, C8B, INSL6, MYO3B, EDIL3, FLG, TLCD1, THSD7B, BRWD1, CERK, NEK1, PLCD1, XAF1, NEIL1, SATL1, ABCA13, COQ2, GYG1, ZNF547, ACOXL, CCN5, FAT4, PSCA, CNTRL, PRIM2, ATPSCKMT, MUC4, CPNE7, OR1J1, ETV7, PLEKHA7, AOC2, RAE1, UGGT2, GALNS, ATP6V0A2, LAMB1, PRPH, LIPJ, TMEM114, TINAG, RIGI, KIF1A, PSG6, RNF32, SMCO1, HEPH, DNAAF4, SCN7A, XRN1, FICD, PHF8, DELE1, AGXT, SOX13, GCKR, PRDX6, RPL12, UTRN, ZNF75D, MX2, TTYH1, ZWINT, MASP1, MAP7D3, GNLY, NCF4, ENGASE, SCP2, SMPX, SBK3, HOPX, CCDC170, SH2D3A, SLC38A12, FBL, PHPT1, CATSPER2, COL18A1, P2RY4, ALDH7A1, NAAA, ACTR5, OAS3, EOGT, ASIC3, HYKK, OR13C8, CSMD2, OGDHL, TRPM6, SPACA3, NECTIN4, GRIA1, TAS2R3, BCAS1, NLRP12, FREM1, ZNF560, IGSF9B, ANAPC16, DOCK9, SLC46A3, NT5C1B, WHR1, PYGO1, NPSR1, STX6, TREX2, LSMEM2, PPP4C, IQGAP2, ARSA, PTPN14, TLR10, ZNF559, ATRN, GPD1, MINDY4, PDXDC1, RTKN2, CDX4, RERG, USP48, S100A7A, ODF2, ZSCAN31, BCKDHA, SCUBE2, DEFB1, ABTB1, NOSIP, DPYD, RPGRIP1, RHO, GOLT1B, SUN2, SLC9A9, BBS5, PPP1R42, ARHGAP10, MMEL1, GRIK1, VIL1, FOXRED2, XKR5, TAS2R60, NTHL1, CCDC32, TSNARE1, ACADS, IFNA5, KCNK16, TNIK, SLC39A7, GML, ARHGAP8, COL9A2, D2HGDH, TTC21B, RNASEL, ZNF727, RHBDL1, MTRF1, LIPH, PCSK6, XPO7, TMEM177, C9orf50, ABCB5, CCNB3, PATJ, CDC40, PTGER3, RIPK3, SPG11, AADAC, TRPM1, CEP295, BLK, ELP2, ASAP3, ITGA11, C5AR1, LGALS12, SLC14A2, CASK, OR13H1, BOC, BPIFA3, SELENOP, SH3TC1, KRABD2, DCC, HTR3D, POLR2C, STS, SLC5A4, CREB3L2, CLCN1, DDHD2, L1CAM, SLC7A13, RPGRIP1L, TXK, ITGB1, EBNA1BP2, STK31, OR8K3, OR10C1, NPDC1, ALS2, HACL2, PAM, SAMD9L, DPEP2, LHFPL1, HMGCS2, DNAH14, NPHS1, PNPLA2, OLFM4, SFXN3, FAM228A, GBA1, ITLN1, SLC9A3, SDR42E1, RGS22, OR6C70, PDE4DIP, COL16A1, TMEM61, CRYBA4, RIF1, PAGE1, ARAP3, MUC5B, CSMD1, DES, NLE1, DPEP1, DGLUCY, SERINC1, ADGRG4, CCDC27, ARHGAP42, LAMP2, ACTR10, ARHGAP26, MATN4, HIF3A, CNGB1, PTPRJ, CRACD, SLC38A5, EPHX2, MORC1, LYG1, TMBIM1, SLC26A7, PGAM2, PDE6B, NEK9, GUCY1B1, NRBF2, CALCA, WDR90, PHKA2, UNC5B, STARD6, IL36B, TRDN, GLG1, BFSP1, ETFBKMT, SYTL2, LAT2, TOX2
Column: supp_ddw055_ddw055supp_table4.xlsx-WHRadjBMI-MarkerName
Caption: Supplementary Data

Genes (28): PRORP, TEX13A, AARS2, TAS1R1, TAS2R60, ARPC5L, CCDC178, BOK, LRRC39, LAMA3, TBC1D5, ABCB7, CD8A, HRG, SPTA1, ME2, NSRP1, MINAR1, ZDHHC14, CCDC125, SPTBN5, RPGRIP1, SCGN, DHX57, CDC42BPA, NSUN4, ZFPM1, CCDC68
Column: ddw055.nxml--Trait
Caption: present the BMI, height, and WHR meta-analysis results for the GIANT studies in Figure **3**  Top association results between anthropometric traits and predicted gene knockouts (KOs) identified using ExomeChip data from 22 studies participating in the GIANT ConsortiumBMIME2KIAA1024TBC1D5LRRC39TAS1R1LAMA3KIAA0391TAS2R60HeightABCB7ZDHHC14ZFPM1DHX57CD8ACDC42BPANSUN4ARPC5LCCDC125BOKNSRP1TEX13ARPGRIP1SCGNWHRAARS2C18orf34CCDC68HRGSPTA1SPTBN5

Paper: PMC5062577
